Source: Rummagene, which extracts columns of genes from supplementary tables. Genes are given as human symbols even where the study used another organism, and not in the table's order.

Genes (13): ABCA4 CD1E CDH23 CLCA2 CSN3 EEA1 FSIP1 IFT46 KANSL1 MICU2 MINDY1 OR3A3 UGT2B4
Column: 1471-2350-15-11-S1.docx-0-Gene
Caption: Whole exomic sequencing (WES) identified a total of **1**  Additional file 1Information for the 14 homozygous variants identified in subject meeting inclusion criteria: Quality Score ≥100, coverage depth ≥ 20, no overlap with segmental duplications (UCSC Genome Browser), Minor Allele Frequency <0.01 (dbSNP135). The putative causal variant in ABCA4 is highlighted in bold. No other variants are clinically relevant to the patient’s presentation. Abbreviations: Chr, chromosome; Ref, human genome reference nucleotide; Alt, alternate allele nucleotide; OMIM, Online Mendelian Inheritance in Man database; STGD, Stargardt Disease; OMD, Occult Macular Dystrophy; US1D, Usher Syndrome Type 1D  Click here for file

Paper: PMC3905103
